Gene lists read by software from the paper's tables and supplementary files (Rummagene). Names were converted to human gene symbols, whatever the organism studied; row order is not kept.

Genes (14): MAP1LC3A, ATG12, WIPI2, ATG13, ATG5, ATG16L1, ATG14, PIK3C3, ATG101, ATG7, ATG3, RB1CC1, ULK1, ATG10
Column: oncotarget-08-57707.nxml--Function_units
Caption: The discovery of autophagy essential gene ATG**1**  Essential ATG proteins involved in autophagosome formation in mammalianULK1 complexULK1ATG13ATG101FIP200PI3K complex IIIBeclin 1ATG14LhVps15Vps34ATG12 conjugation systemATG5ATG12ATG7ATG10ATG16L1LC3 conjugation systemLC3ATG4ATG3Other essential proteinsWIPI-2ATG2ATG9

Paper: PMC5593678
